Paper: PMC6341026
Source: Rummagene, which extracts columns of genes from supplementary tables. Genes are given as human symbols even where the study used another organism, and not in the table's order.

Column: Table_2.XLSX-Motif_analysis-State1_-_Broad_Promoter_Super_Enhancer
Caption: Click here for additional data file
Genes (12): ASCL1, FOXO3, MAX, NFIC, OLIG2, SMAD3, SMAD4, SOX2, SOX21, SOX9, TCF3, TF

Column: Table_1.XLSX-Sheet1-Unnamed_5
Caption: Click here for additional data file
Genes (21): ASCL1, BMI1, CTCF, FOXO3, KDM1A, KDM6B, MAX, NFIC, NPAS3, NUP153, OLIG2, POU5F1, RAD21, RNF2, SMAD3, SMAD4, SMCHD1, SOX2, SOX21, SOX9, TCF3
